Gene lists read by software from the paper's tables and supplementary files (Rummagene). Names were converted to human gene symbols, whatever the organism studied; row order is not kept.

Genes (16): AGT, CD55, COL15A1, COL6A3, DPEP1, F11, FN1, GAS6, GM2A, HAVCR2, HTRA1, IL6R, KLB, MMP12, PCSK1, PPID
Column: pone.0300500.s005.xlsx-Sheet1-S3_Table_Detailed_information_on_drug-gene_interaction; pone.0300500.s005.xlsx-Sheet1-Unnamed_1; pone.0300500.s005.xlsx-Sheet1-Unnamed_3

Genes (45): ADAM23, ADH6, AGT, APOF, APOL3, B3GNT8, CCL5, CD55, CHMP2B, COL15A1, COL6A3, CTRB2, CXCL16, DPEP1, EMILIN3, F11, FABP2, FN1, GALNT16, GAS6, GM2A, GRN, HAVCR2, HTRA1, IL6R, KLB, LRP4, LY75, MMP12, NTN4, NUDT2, NUDT9, PCSK1, PILRA, PLEKHA7, PPID, PTGR1, QPCTL, SH3BGRL3, SMAP1, SMOC2, SVEP1, SWAP70, UGDH, UNC5C
Column: pone.0300500.s006.xlsx-Sheet1-Unnamed_1

Paper: PMC11142593
